Source: Rummagene, which extracts columns of genes from supplementary tables. Genes are given as human symbols even where the study used another organism, and not in the table's order.

Genes (11): TTC27 PLET1 BCO2 RAD17 XDH YIPF4 MEMO1 SRD5A2 NLRC4 ZC3H3 IL18
Column: 12920_2023_1744_MOESM1_ESM.xlsx-Table_S3-Unnamed_4
Caption: In brief, we conducted a two-sample MR study to evaluate the causal associations of IL-**1**  Additional file 1: Supplementary Table S1. Strengthening the Reporting of Observational Studies in Epidemiology using Mendelian Randomization (STROBE-MR) checklist. Supplementary Table S2. Baseline characteristics of the study population. Supplementary Table S3. Information of genetic variants used as instrument variables for interleukin-18 levels. Supplementary Table S4. Information for instrument variables of IL-18 levels in each immune-mediated inflammatory disease. Supplementary Table S5. Genetic variants as instrument variables for systemic lupus erythematosus and inflammatory bowel disease with interleukin-18 levels

Genes (35): BASP1 NCF2 PUS10 TBC1D22B BANK1 PPARGC1B NMNAT2 RP1 ITGA4 IL38 IKZF3 RORC IL19 SMG7 HLA-DRB1 KCNE4 STAT4 HNF4A RNF186 CDHR5 ITGAM SIAH2 MRPL3 IL23R TMCO4 JAK2 PPP6R1 DEAF1 KAZN WDFY4 DDX39B HLA-DRB5 ZNF365 NR5A2 DLD
Column: 12920_2023_1744_MOESM1_ESM.xlsx-Table_S5-Unnamed_4

Paper: PMC10685486
